Paper: PMC12051425
Gene lists read by software from the paper's tables and supplementary files (Rummagene). Names were converted to human gene symbols, whatever the organism studied; row order is not kept.

Column: jslrt-65-1.nxml-Table_4-Unnamed_0
Genes (23): ANPEP CD14 CD19 CD2 CD22 CD33 CD34 CD36 CD38 CD4 CD5 CD7 CXCR4 FCGR1A FUT4 IL3RA KIT MME MPO NCAM1 PTPRC TCL1A THBD
